Source: Rummagene, which extracts columns of genes from supplementary tables. Genes are given as human symbols even where the study used another organism, and not in the table's order.

Genes (10): F12 F11 F3 F2 F5 ATP5PF F8 F7 F10 F9
Column: biomimetics-09-00727.nxml-Table_A5-Function_No; biomimetics-09-00727.nxml-Table_A6-Function_No

Paper: PMC11674027
